Paper: PMC13696683
Gene lists read by software from the paper's tables and supplementary files (Rummagene). Names were converted to human gene symbols, whatever the organism studied; row order is not kept.

Column: v1.xml-Table_2-Nearest_gene_or_suspected_gene
Genes (8): OR51A7, HLA-DQA1, APOL1, PNPLA3, ACKR1, TCF7L2, HBB, UGT1A10

Column: 41467_2026_76694_MOESM3_ESM.xlsx-S1_HL_admixture_mapping_results-Unnamed_24; 41467_2026_76694_MOESM3_ESM.xlsx-S1_HL_admixture_mapping_results-Unnamed_25
Genes (47): PRMT6, TOGARAM2, CDH4, ELN, ADAMTS6, XPNPEP1, PRSS54, GCG, RTP4, DAOA, FCSK, FMN1, DPP6, KLHL12, SIM2, SPATA13, CLDN14, HS6ST1, SEMA3E, CSGALNACT1, PTPRA, OLFML2B, CNTN4, SYCE1L, S100A12, OR51V1, ENDOG, SGSM1, LITAF, NFIB, ST8SIA2, CENPE, CALN1, DIO2, USP40, CCL1, ESRRB, PITRM1, STK39, ADRB2, FHOD3, MEST, KIF2A, CCDC38, APOA1, LINGO2, IMPA2

Column: 41467_2026_76694_MOESM4_ESM.xlsx-S2_AA_admixture_mapping_results-Unnamed_24; 41467_2026_76694_MOESM4_ESM.xlsx-S2_AA_admixture_mapping_results-Unnamed_25
Genes (30): SIGLEC12, TAF8, IFI16, ANG, OSBPL6, IL2RB, TEX47, PRDM14, ZNF521, ZBTB20, TDP1, RAPGEF1, ABTB1, LDB2, KCNK10, DLGAP5, ETV3L, SPEM1, STK32A, KCP, TWIST1, WWOX, GGTLC1, FIBCD1, DCP2, COMMD10, TLK2, ACKR1, PRC1, EPHB1

Column: 41467_2026_76694_MOESM5_ESM.xlsx-S3_HL_GWAS_results-Unnamed_19; 41467_2026_76694_MOESM5_ESM.xlsx-S3_HL_GWAS_results-Unnamed_20
Genes (51): TGM6, OR51A7, TLL1, CYP2R1, ADAMTS9, TFG, CTLA4, GRIN2B, ETV1, ADAMTS6, SH3GL2, TUSC3, MMD, CDCA2, GREM2, KIRREL1, ABCG2, GTF2E1, NCAM2, SEMA3A, OR51V1, FGF10, CCBE1, CSGALNACT2, MYO16, KCND2, WDR7, DNAJC13, BUD13, JPH3, SLFN11, RAD18, GBP6, DDX25, NCS1, HIVEP3, MYBPC1, RAP2B, HLA-DQB1, PHLDA1, CTNND2, RBMS3, SDR42E1, ADCY8, SMU1, MDGA2, NPAS3, AMPH, UBL3, PNPLA3, GPR85

Column: 41467_2026_76694_MOESM6_ESM.xlsx-S4_AA_GWAS_results-Unnamed_19
Genes (42): ABI3BP, KRTAP21-3, SGPP1, ZNF385D, DPYSL2, GALNT9, TPTEP2-CSNK1E, SCN9A, FIBCD1, DPY19L2, OR51A7, LMAN1, STARD13, HABP2, EPHX2, ANGEL2, HLA-DQA1, XKR9, MEAK7, SLC25A52, KCNMB1, APOL1, TUBB6, PCDH9, LUZP2, GPAM, SEMA3C, MARCHF1, BMP2, ATOH1, MMP20, NPY, OTUD7A, MBOAT1, IL37, TCF7L2, TNFSF4, RBFOX1, ARAP2, OVCH1, CISD2, SORBS2
